Paper: PMC9730586
Source: Rummagene, which extracts columns of genes from supplementary tables. Genes are given as human symbols even where the study used another organism, and not in the table's order.

Column: 40104_2022_Article_794.nxml--Gene
Caption: of key factors associated with angiogenesis and water transport. Results are summarized in Table **8**  Relative expression of mRNAs for angiogenic factors and AQPs in the placentae of gilts fed a diet supplemented with 0.4% L-arginine (Arg) versus 0 Arg between d 14 and d 30 of gestationVEGFA120VEGFA164VEGFR1VEGFR2NOS3PGFGCH1FGF2AQP1AQP2AQP3AQP4AQP5AQP8AQP9AQP11
Genes (14): AQP1 AQP11 AQP2 AQP3 AQP4 AQP5 AQP8 AQP9 FGF2 FLT1 GCH1 KDR NOS3 PGF
